Paper: PMC11657506
Gene lists read by software from the paper's tables and supplementary files (Rummagene). Names were converted to human gene symbols, whatever the organism studied; row order is not kept.

Column: 40001_2024_Article_2156.nxml-Table_5-End-CPB_mediator
Genes (7): IL6, CXCL8, IL6R, IL10, C3, C5, C2
